Paper: PMC13489951 (part 7 of 9)
Source: Rummagene, which extracts columns of genes from supplementary tables. Genes are given as human symbols even where the study used another organism, and not in the table's order.

Column: 41586_2026_10703_MOESM3_ESM.xlsx-ST9-Unnamed_69
Genes (1621): A4GALT, AADACL2, AADAT, AAK1, AASS, ABCA13, ABCA4, ABCB5, ABCC4, ABCC6, ABCE1, ABHD17C, ABHD2, ABRACL, ABTB3, ACKR3, ACO1, ACOX1, ACTC1, ACTG2, ACTRT2, ACVR1C, ACVR2A, ADAD2, ADAM19, ADAM22, ADAM29, ADAMTS14, ADAMTS17, ADAMTS3, ADAMTS5, ADAMTS7, ADAMTSL2, ADAR, ADAT3, ADCY1, ADCY3, ADGRB3, ADGRF1, ADGRL3, ADGRL4, ADGRV1, ADH1C, ADI1, ADRA1D, ADRA2A, ADRB2, ADTRP, AEBP2, AFF3, AGAP3, AGK, AGO2, AGRN, AGTR1, AHSP, AIM2, AIMP1, AK1, AK4, AK5, AKAIN1, AKAP8, AKR1B15, AKR1C3, AKR1C4, AKT3, ALCAM, ALDH1A1, ALOX12B, ALPK3, ALPP, AMBP, AMN, AMZ1, ANGPT1, ANK2, ANKFN1, ANKMY1, ANKRD18B, ANKRD30A, ANKRD30BL, ANKRD33B, ANKRD6, ANKRD9, ANO2, ANO5, ANXA1, AOAH, AP2A2, AP5Z1, APBB2, APC2, APOC2, APP, ARB2A, AREG, ARFGAP3, ARFGEF2, ARG2, ARHGAP27, ARHGAP5, ARHGEF10, ARHGEF10L, ARHGEF17, ARHGEF26, ARHGEF3, ARID1A, ARID1B, ARID5A, ARIH1, ARL6IP6, ARMC2, ARMC5, ARMH4, ASAP2, ASPH, ASTE1, ATAD1, ATAD2B, ATF5, ATF6, ATF7IP, ATF7IP2, ATG16L1, ATOH1, ATP12A, ATP2A3, ATP5MC3, ATP5PF, ATP8A1, ATP8B1, ATXN7, ATXN7L3B, AUH, AVEN, AXIN1, B3GALNT1, B3GNT2, B3GNT3, BAIAP2, BCAN, BCAR1, BCAT1, BCHE, BCL11B, BCL2L13, BCR, BDH2, BEGAIN, BEND4, BET1, BHLHA15, BICD1, BICD2, BLM, BLVRA, BMERB1, BMP2, BMP5, BMP6, BMPR1B, BNIP3, BNIP3L, BOD1, BORA, BPI, BTG1, C11orf58, C12orf42, C12orf57, C16orf78, C17orf67, C1QTNF7, C1S, C1orf21, C1orf226, C20orf141, C2CD5, C2orf69, C4BPA, C4orf17, C5orf15, C6orf118, C6orf136, C8orf34, C8orf58, C8orf88, C9orf72, CABLES1, CABYR, CACNA2D1, CACNB4, CACNG3, CALCRL, CALML4, CALN1, CAMK2D, CAMKK2, CAMTA1, CAPN8, CAPN9, CAPS2, CARD10, CASP8, CATSPERB, CAVIN2, CAVIN4, CBLN2, CC2D2B, CCDC102B, CCDC116, CCDC12, CCDC149, CCDC170, CCDC196, CCDC25, CCDC3, CCDC40, CCDC42, CCDC57, CCDC81, CCL2, CCN6, CCR4, CCR5, CCSER1, CD151, CD180, CD44, CD46, CD55, CD59, CD83, CD93, CDC42BPA, CDC42BPB, CDC42EP2, CDC42EP4, CDC50B, CDH12, CDH18, CDH19, CDH2, CDH6, CDH7, CDH8, CDH9, CDIN1, CDK17, CDK6, CDYL, CDYL2, CEBPD, CEBPZOS, CECR2, CENPE, CEP104, CEP120, CEP63, CERK, CFAP126, CFAP161, CFAP20DC, CFAP90, CFAP95, CFAP99, CFHR5, CHCHD2, CHCT1, CHD1L, CHD5, CHMP3, CHMP4C, CHMP6, CHRAC1, CHST11, CHST15, CHST2, CHSY1, CIMIP2B, CKM, CLCN7, CLDN15, CLDN18, CLEC10A, CLEC1A, CLEC2A, CLIC4, CLIC5, CLIP1, CLIP4, CLMN, CLNK, CLNS1A, CLRN1, CLSTN1, CLSTN3, CMAS, CMIP, CNBD1, CNST, CNTN4, CNTN5, CNTN6, CNTNAP4, CNTNAP5, COL11A1, COL15A1, COL16A1, COL23A1, COL24A1, COL6A6, COL8A2, COLEC12, COMMD10, COQ3, COQ8A, CORO1C, COX11, COX7B2, COX8C, COXFA4, CPA6, CPAMD8, CPAP, CPEB4, CPED1, CPNE3, CPNE8, CPQ, CPT1A, CR1L, CRACDL, CRCT1, CREB3L2, CREG2, CREM, CRHR2, CRISPLD2, CRK, CRTAM, CRTC3, CRYGC, CRYGS, CSDC2, CSF3R, CSMD3, CSNK2A3, CSRP1, CSRP2, CST3, CSTF2T, CTAGE1, CTIF, CTNND2, CTSD, CTSH, CTSO, CTTNBP2, CTXND1, CXCL1, CXCL2, CXCL6, CXCR4, CXXC5, CYB561, CYBA, CYFIP2, CYLC2, CYP26A1, CYRIA, CYRIB, CYYR1, D2HGDH, DAD1, DAGLB, DAO, DAOA, DAP, DAPK1, DAPL1, DAPP1, DCAF4L1, DCAF4L2, DCAF5, DCANP1, DCC, DCDC1, DCLK2, DCLK3, DCTD, DDX19A, DDX60L, DEFB1, DERA, DGKB, DHRS1, DIO1, DIPK2A, DIRAS1, DLG2, DLG5, DLGAP1, DMAC1, DMRT1, DMTN, DNAH14, DNAH5, DNAI3, DNAJB12, DNAJB6, DNAJC1, DNAJC3, DNAJC5B, DOK5, DPF1, DPP4, DPY19L1, DPYS, DPYSL2, DPYSL3, DRC8, DRD4, DSC3, DST, DTNBP1, DTWD1, DUS4L, DUSP10, DUSP29, DUSP6, E2F7, ECSCR, ECT2, EDEM3, EDN2, EEF1AKMT1, EEIG2, EFHB, EFHD2, EFNA3, EFR3A, EFR3B, EGFL7, EGFLAM, EID3, EIF1B, ELAVL1, ELL, ELMO1, EMILIN2, EMP1, ENO1, EOMES, EPC2, EPHA3, EPHA6, EPHA7, EPHB3, EPHX1, EREG, ERI2, ERMN, ERP27, ESYT1, ETS1, ETV1, ETV5, EXD3, EXTL2, EYS, F13A1, FADS2, FADS6, FAF1, FAH, FAM107B, FAM124B, FAM135B, FAM151A, FAM161A, FAM171B, FAM222B, FAM241A, FAM241B, FAM81B, FAR2, FASLG, FAT4, FBP1, FBXL20, FBXL4, FBXO15, FBXO16, FBXO28, FBXO32, FBXO47, FBXW8, FCRL5, FERD3L, FGD4, FGF18, FGFRL1, FHAD1, FHDC1, FILIP1L, FKBP11, FLCN, FLI1, FLRT1, FLRT3, FLVCR2, FNDC3B, FOLH1, FOXK1, FOXN1, FOXN2, FOXN3, FOXO1, FOXP1, FOXP2, FOXR1, FRAT1, FREM3, FSCB, FSD1L, FSIP2, FSTL3, FTCDNL1, FTMT, FURIN, FXN, FXYD2, G3BP2, GABRR2, GADD45A, GADD45G, GALNT1, GALNT15, GALNT5, GAS2L2, GAS7, GATD3, GBA3, GBE1, GCC1, GCNT1, GDI2, GFI1B, GGA3, GHR, GIMAP5, GIN1, GJA1, GJD4, GK2, GLDN, GLIPR1L1, GMEB2, GML, GNAI1, GNAS, GNB1, GNG11, GNG12, GOLIM4, GORAB, GOT2, GPBP1, GPHN, GPM6A, GPR15, GPR160, GPR161, GPR18, GPR26, GPR55, GPR63, GPRC5C, GPX7, GRAMD1B, GRB10, GREM2, GRIA1, GRID2, GRIK2, GRIN2B, GRIN2C, GRK2, GRK5, GRPEL2, GRSF1, GRXCR1, GRXCR2, GSG1L, GSK3B, GSN, GTF2E2, GTF2H5, GXYLT1, GYPA, GYPC, GZF1, GZMB, H2BC26, H4C16, HAAO, HACE1, HAND2, HAO1, HAPLN4, HAS2, HAVCR2, HCAR2, HCAR3, HCN1, HCRTR2, HDAC4, HDAC5, HDGFL1, HDGFL3, HEATR3, HEATR9, HECTD4, HELB, HENMT1, HEXIM2, HINT1, HIVEP2, HIVEP3, HK2, HLCS, HNMT, HNRNPA3, HOPX, HOXA4, HPCAL1, HPS1, HPSE, HRH2, HS3ST1, HS3ST5, HS6ST1, HSD17B11, HSD17B14, HSPA4, HSPA4L, HSPB1, HTR2A, HTR3E, HTR4, HTRA3, HVCN1, HYAL2, ICA1, ICAM1, ICAM5, ID4, IDNK, IFT70A, IGF1, IGFBP7, IKZF1, IL11, IL15, IL17F, IL1RAP, IL24, IL27, IL34, IL37, IL5, IL7, INHBA, INO80D, INPP4B, INPP5A, INSIG1, INSL6, IPCEF1, IPMK, IQGAP3, IQUB, IRAG1, IRF2, IRF4, ISCU, ITGA2, ITGA6, ITGA9, ITGAX, ITGB1BP1, ITGB6, ITPR1, ITPR2, ITPRIPL2, IZUMO3, JARID2, JUN, KANK2, KANSL3, KAT6A, KAT6B, KATNAL1, KATNBL1, KATNIP, KAZALD1, KAZN, KBTBD11, KBTBD8, KCMF1, KCNA2, KCNA4, KCNC2, KCNE1, KCNF1, KCNG2, KCNH5, KCNH8, KCNIP1, KCNJ3, KCNK12, KCNK9, KCNMB3, KCNN2, KCNN3, KCNQ1, KCNV1, KCTD8, KDM1B, KDM4B, KHDRBS2, KIAA0513, KIAA1549, KIAA1614, KIF19, KIF21B, KIF23, KIF26B, KIF2A, KIF2C, KIF4B, KIF5C, KIT, KL, KLC1, KLF13, KLF2, KLF3, KLF4, KLHL29, KLHL3, KLLN, KRAS, KRR1, KRT13, KRT36, KRT5, KRTAP16-1, KYNU, LAIR1, LAMC1, LAMTOR1, LARGE2, LAT, LATS2, LBH, LCLAT1, LCN6, LCORL, LDHA, LDHD, LGALS3, LGMN, LGR6, LGSN, LHFPL2, LHFPL7, LHPP, LIG1, LILRA4, LIMCH1, LIMK2, LINGO2, LINGO3, LMO2, LPGAT1, LRCH1, LRCH3, LRFN5, LRG1, LRIG3, LRP12, LRP1B, LRP2, LRRC18, LRRC42, LRRC47, LRRC4C, LRRC7, LRRC71, LRRC74A, LRRC8B, LRRFIP1, LRRN1, LSM14B, LSM6, LSM8, LTBP1, LUC7L3, LY75, LYN, LYST, LYZL1, MAB21L1, MAB21L2, MAB21L4, MACC1, MACIR, MAD1L1, MAF, MAFA, MAFB, MAFG, MALSU1, MANEA, MAP1LC3B2, MAP4K4, MAPK10, MAPK8IP3, MAPK9, MAPKAPK5, MAPRE2, MARCKS, MARCO, MARK4, MAT2B, MATK, MAX, MBIP, MBOAT4, MBP, MBTD1, MCAT, MCTP1, MCTP2, MCUB, MDGA2, ME1, MED12L, MED13L, MED30, MEF2A, MEF2C, MEFV, MEI4, MEIKIN, MEIS2, MEMO1, MEP1B, MET, MFSD6, MGAM, MGLL, MICAL2, MICU3, MKKS, MLC1, MLLT1, MMP16, MMP20, MMRN1, MN1, MOCOS, MON1A, MOV10L1, MPDZ, MPPED2, MPZL1, MRAS, MREG, MRGPRE, MRLN, MRPS23, MRPS9, MRTFA, MSC, MSL2, MSR1, MSRB3, MT1G, MTA3, MTBP, MTERF1, MTERF4, MTMR9, MTNR1B, MTRR, MVB12B, MX2, MXD4, MYCT1, MYH15, MYLIP, MYLK, MYO1C, MYO5A, MYO7A, MYOF, MYPN, N4BP1, NAA20, NAA30, NABP1, NADK, NANS, NAPG, NAV3, NCALD, NCAM1, NCOR2, NDRG1, NDST4, NDUFB4, NECAB1, NEDD4L, NEDD9, NEGR1, NEK6, NEURL3, NFAM1, NFKBIA, NHLRC2, NHSL3, NID1, NINL, NKAIN2, NMD3, NMU, NOCT, NOL4L, NOS2, NOX3, NPPA, NPS, NPY, NR3C2, NR4A2, NR5A2, NRDE2, NRF1, NRGN, NRP2, NRROS, NRXN2, NSMAF, NSMF, NT5C2, NT5M, NTAN1, NUB1, NUCB2, NUDT12, NUDT14, NUP160, NUP35, NXPH1, OGFOD1, OGFRL1, OPRK1, OPRM1, OR10P1, OR10V1, OR2T6, OR4E2, OR56B1, OR5A2, OR5B21, OR7A5, OSBPL2, OSBPL5, OSBPL9, OSGIN2, OSTF1, OTOGL, OTOL1, OTOS, OXA1L, OXER1, OXR1, OXSR1, OXT, P2RX4, P2RY1, P4HTM, PABIR1, PABPC1, PACRG, PACS2, PALM2AKAP2, PANK2, PANX2, PAPSS1, PAQR6, PARD3, PARD3B, PARP12, PARP16, PATL1, PAWR, PAX8, PCDH18, PCDH20, PCDHA2, PCDHB1, PCGF5, PCLAF, PDCD2, PDCD6IP, PDE4B, PDE4D, PDE7A, PDE9A, PDGFC, PDHX, PDK1, PDLIM4, PDPN, PDZD8, PEAR1, PELO, PET117, PEX10, PF4V1, PFKP, PGBD4, PGCKA1, PGM2, PGM3, PGPEP1L, PHACTR1, PHB1, PHF14, PHGDH, PHLDB2, PHOSPHO1, PHYKPL, PIGR, PIK3C3, PIK3R3, PIK3R6, PIM1, PIP4K2A, PITPNM2, PITRM1, PIWIL4, PKHD1L1, PKIA, PLA2G4D, PLA2G6, PLAAT2, PLAC8, PLBD1, PLCB4, PLCH1, PLD5, PLD6, PLEKHA5, PLEKHG3, PLEKHO2, PLGRKT, PLOD2, PLSCR4, PLSCR5, PLXNA4, PMAIP1, PMCH, PNLDC1, PNLIPRP3, PNPLA7, PNPLA8, POC5, POFUT3, POGK, POP1, PPCDC, PPDPF, PPDPFL, PPIF, PPP1R12A, PPP1R14C, PPP1R1C, PPP1R37, PPP2R5E, PPP3R2, PPP6R3, PRCD, PRDM1, PRDM13, PRDM2, PRELID3A, PREX1, PRG4, PRKACB, PRKAR1A, PRKCD, PRKCE, PRKCH, PRKG1, PRKG2, PROC, PROK1, PROM1, PROZ, PRPF40A, PRR16, PRR35, PRSS35, PRSS41, PSD4, PSKH2, PSMA6, PSMB1, PSMB7, PSME3IP1, PSMG1, PSTPIP1, PTEN, PTGFRN, PTGR3, PTGS1, PTH2R, PTPRC, PTPRE, PTRH2, PUM2, PVALB, PXDNL, PYGB, QKI, QTGAL, QTMAN, RAB14, RAB33B, RAD18, RAD51AP2, RAI1, RALB, RALBP1, RALGAPA2, RALY, RALYL, RAMP3, RAPGEF2, RARA, RARB, RARG, RARRES1, RASA3, RASAL3, RASEF, RASSF5, RASSF6, RB1CC1, RBPJ, RC3H1, RCBTB1, RCN1, RCOR3, RCVRN, RD3, REEP3, RELL1, RERE, RESF1, RFC3, RFK, RFLNA, RFPL2, RFPL4B, RFTN1, RFX2, RFXANK, RGMA, RGPD3, RGS12, RGS18, RGS21, RHAG, RHBDL3, RHEX, RHOB, RHOU, RIMKLB, RIMS1, RIMS2, RIN2, RIN3, RIOX2, RLBP1, RMP24, RNASEL, RNF145, RNF152, RNF17, RNF175, RNF19A, RNF217, RNF223, ROBO1, ROBO2, ROCK2, RORA, RP1, RPL15, RPL31, RPS15A, RPS27A, RPS27L, RPS29, RPS6KA2, RPS6KL1, RPSA2, RPTOR, RREB1, RRP15, RSKR, RSL24D1, RSPH9, RSU1, RTN4, RUNDC3B, RUNX2, RXRA, S100B, S1PR3, SACK1F, SAMD13, SAMD4A, SARDH, SBF1, SCARB1, SCD5, SCFD2, SCGB1A1, SCHIP1, SCN3B, SCOC, SCRN1, SDK2, SEC11A, SEC14L2, SEC61B, SEC61G, SELENOP, SEMA3A, SEMA3C, SEMA3E, SEMA4D, SERINC5, SERPINB2, SERPINI2, SERTM1, SESTD1, SFMBT2, SGMS1, SGMS2, SH3BGRL2, SH3BP4, SH3RF1, SHD, SHE, SHISA2, SHISA9, SHISAL2B, SIDT1, SIGLEC12, SIGLEC15, SIGLEC9, SIM2, SIN3B, SIPA1L3, SKA3, SKOR1, SLA, SLAIN1, SLC14A2, SLC15A1, SLC15A2, SLC15A4, SLC16A14, SLC16A7, SLC16A9, SLC1A2, SLC1A3, SLC22A4, SLC23A2, SLC24A2, SLC24A3, SLC25A37, SLC29A3, SLC2A13, SLC2A14, SLC30A1, SLC30A10, SLC30A8, SLC35G2, SLC38A10, SLC38A11, SLC38A3, SLC38A7, SLC39A10, SLC39A11, SLC39A8, SLC43A2, SLC44A1, SLC45A4, SLC46A3, SLC4A4, SLC4A8, SLC5A4, SLC7A10, SLC7A11, SLC7A5, SLC8A1, SLC8A3, SLC9C2, SLCO4C1, SLCO5A1, SLFN14, SLITRK1, SLITRK6, SMAD6, SMAD7, SMARCAL1, SMCO2, SMCO4, SMG6, SMIM15, SMIM23, SMIM29, SMNDC1, SMOX, SNRPN, SNTB1, SNTG1, SNX16, SNX29, SOAT1, SOCS1, SP3, SPAG1, SPARCL1, SPATA13, SPATA31C2, SPATC1L, SPC25, SPEN, SPIN1, SPMIP10, SPOPL, SPRING1, SPTB, SRD5A3, SREK1, SRGN, SRSF5, SSR1, SSR3, ST14, ST3GAL4, ST6GAL1, ST7, STAG1, STAU2, STBD1, STIM2, STMN2, STT3B, STXBP5, SUMF1, SUN1, SUPT20H, SUSD2, SVEP1, SVIL, SVOPL, SYBU, SYDE2, SYNDIG1, SYNJ2, SYT1, SYT10, SYT16, SYT6, SYTL2, TACC2, TAFA4, TAGLN2, TAL1, TAS2R41, TASP1, TBATA, TBC1D14, TBC1D32, TBC1D8, TBL1XR1, TBX18, TBX4, TCAF1, TCEA3, TCF15, TCP11, TECPR2, TECR, TECRL, TEK, TENT5B, TESC, TESPA1, TEX10, TEX22, TFAP2B, TFB1M, TFCP2L1, TG, TGFB3, TGFBR2, TGOLN2, THBS2, THEMIS, THOC1, THSD7B, TIAL1, TLE1, TLL1, TLR4, TM2D3, TM4SF20, TMCO5A, TMEFF2, TMEM100, TMEM135, TMEM161B, TMEM165, TMEM178A, TMEM217, TMEM225, TMEM235, TMEM260, TMEM268, TMEM38B, TMEM64, TMEM65, TMEM74, TMPRSS9, TMSB10, TMX4, TNFRSF19, TNFRSF6B, TNFSF18, TNIK, TNRC6C, TNS3, TOP1MT, TOP2B, TOP3A, TOX, TOX2, TP53BP2, TPCN1, TPD52, TPD52L1, TPK1, TPP1, TRA2B, TRAF1, TRAF6, TRAM1, TRAM1L1, TRANK1, TRAPPC10, TRAPPC9, TRERF1, TRHR, TRIB1, TRIB2, TRIM3, TRIM33, TRIM72, TRIOBP, TRIP6, TRPC4, TRPC7, TRPM3, TRPS1, TRPV2, TSPAN3, TSPAN4, TSPAN5, TSPO, TSPYL1, TSPYL5, TTC22, TTC34, TTC36, TTC39B, TTC5, TTC6, TTC7B, TTC8, TTPAL, TTR, TUBE1, TUT7, TVP23A, TYW5, UBA6, UBAP1, UBE2E1, UBE2U, UBL4B, UBP1, UBTFL1, UCK2, UCN3, UCP3, UFM1, UNC5C, UPB1, UPF2, USF3, USP13, USP31, USP36, USP40, USP46, USP47, USPL1, UTP14C, VAC14, VAPA, VAV2, VCPIP1, VEGFC, VGLL4, VPS35L, VRK2, VSX1, VWA3B, VWA8, VWDE, WASF1, WASF2, WDR12, WDR17, WDR45B, WDR72, WHRN, WNT16, WWOX, WWP1, XCL2, XIRP2, XKR6, XKR9, XRCC5, XYLT1, YAE1, YPEL5, YTHDC1, YWHAQ, ZAP70, ZAR1L, ZBBX, ZBTB10, ZBTB17, ZBTB18, ZBTB20, ZBTB44, ZBTB7C, ZBTB9, ZC2HC1A, ZC3H15, ZCCHC24, ZFHX3, ZFP36L1, ZFP90, ZFPM2, ZFYVE28, ZKSCAN7, ZMIZ1, ZMYM1, ZMYM4, ZNF14, ZNF365, ZNF418, ZNF462, ZNF502, ZNF516, ZNF521, ZNF557, ZNF578, ZNF626, ZNF667, ZNF684, ZNF726, ZNF74, ZNF775, ZNF777, ZNF804A, ZNF814, ZNF827, ZNF98, ZPLD1, ZSCAN21, ZSWIM2, ZSWIM6, ZWINT, ZZEF1

Column: 41586_2026_10703_MOESM3_ESM.xlsx-ST9-Unnamed_75
Genes (1532): AAK1, ABCB6, ABCC1, ABCG1, ABHD17A, ABHD5, ABLIM1, ABR, ABTB2, ACAA2, ACBD5, ACOT7, ACOXL, ACSF3, ACSL5, ACSL6, ACTN1, ACTN4, ACTR3, ACVR1B, ACVR2A, ADAM19, ADAM23, ADAT1, ADAT2, ADCK2, ADGRG6, ADK, ADO, ADRB1, ADRB2, ADSL, AEBP2, AEN, AFAP1, AGFG2, AGMAT, AGPAT4, AGTPBP1, AHR, AIP, AKAIN1, AKAP11, AKAP7, AKIRIN1, AKNA, AKT3, ALDH3A1, ALKAL2, AMIGO1, AMN1, AMZ2, ANK1, ANK3, ANKDD1A, ANKH, ANKRD22, ANKRD26, ANKRD44, ANKRD46, ANXA2, ANXA6, AOAH, AP1S3, AP3B2, AP3M2, AP4E1, AP5S1, APBB1, APBB1IP, APOBEC3H, APOD, AQP7, ARHGAP15, ARHGAP21, ARHGAP25, ARHGAP26, ARHGAP39, ARHGEF3, ARHGEF7, ARID1B, ARID3B, ARID4B, ARL11, ARL4A, ARL4C, ARMC6, ARPC1B, ARRDC3, ARSG, ARSJ, ASAH2B, ASNSD1, ASXL1, ASXL2, ATF6, ATF7IP, ATG14, ATG7, ATM, ATP10A, ATP11A, ATP1A1, ATP2A3, ATP2B4, ATP5MC3, ATP5MG, ATP6V1G3, ATP8A1, ATXN1, ATXN7L1, AXIN2, B3GNT6, B4GALT5, BACH1, BACH2, BAG3, BANP, BCL11B, BCL2, BCL2L14, BCL6, BCL9, BCL9L, BICDL1, BIRC2, BIRC3, BLTP1, BLVRB, BMPER, BNIP2, BPGM, BRD1, BRDT, BRI3BP, BTBD8, BTD, BTG1, BTG2, BTLA, BUB3, C10orf105, C10orf67, C12orf42, C15orf62, C16orf54, C16orf82, C1QTNF6, C1orf105, C3orf18, C3orf52, C5orf58, C8B, CAB39, CAB39L, CACNA1E, CACNG1, CADM1, CALD1, CAMK2D, CAMK4, CAPZB, CARD11, CARHSP1, CARMIL1, CARNS1, CASP12, CASP6, CASP8, CASP8AP2, CAST, CASTOR1, CATSPER3, CAVIN1, CBFA2T2, CBFB, CBLB, CBR4, CBX7, CC2D2B, CCDC110, CCDC12, CCDC125, CCDC152, CCDC167, CCDC61, CCDC62, CCDC66, CCDC7, CCDC80, CCDC88A, CCDC88C, CCDC91, CCL18, CCL5, CCM2, CCN6, CCND3, CCNE1, CCNH, CCNI, CCNI2, CCNY, CCR4, CCR6, CCR7, CCR9, CCSER2, CD180, CD2, CD200R1L, CD226, CD247, CD27, CD28, CD34, CD3D, CD3E, CD3G, CD4, CD44, CD48, CD5, CD52, CD59, CD6, CD79A, CD83, CD8A, CD96, CDC14A, CDC42EP3, CDC42SE2, CDC7, CDHR3, CDK17, CDK18, CDK5R1, CDKAL1, CDKL2, CDKN1B, CDR2, CDRT15, CEBPD, CELF2, CEMIP2, CENPF, CENPM, CENPO, CEP126, CEP78, CEP85L, CERS6, CFAP20DC, CFAP299, CFAP54, CFAP77, CFLAR, CH25H, CHD7, CHI3L2, CHMP3, CHMP7, CHN1, CHRM3, CHST11, CHST12, CHURC1-FNTB, CISD3, CLASP2, CLDN1, CLEC16A, CLEC2D, CLECL1, CLIC5, CLN8, CMC1, CMIP, CMTM6, CMTM7, CMTM8, CNIH3, CNN2, CNOT2, CNOT6L, CNTRL, COA6, COL5A2, COL6A3, COMTD1, COPS8, COQ2, CORO1B, CORO7, COX7A2L, CPNE7, CPOX, CREM, CRTAM, CRTC3, CRY1, CRYAA, CRYBG2, CSF1R, CSF2, CSGALNACT1, CSK, CSNK1G3, CSNK2A3, CST7, CTAGE1, CTLA4, CTSC, CTTNBP2NL, CUL4A, CXCL17, CXCR4, CXCR5, CYB561D2, CYB5D2, CYFIP2, CYP2B6, CYP4F22, CYRIB, CYSLTR2, CYTH1, CYTIP, DAB1, DAD1, DAPK2, DAXX, DBI, DCP2, DDHD1, DDIAS, DDX47, DEGS1, DEK, DENND4A, DGKD, DGKQ, DHDH, DHRS9, DIABLO, DIDO1, DIP2A, DIPK1A, DKK3, DMAC1, DMTN, DNAH1, DNAH6, DNAI7, DNAJB1, DNAJB12, DNAJC15, DNAJC5B, DNAJC7, DNASE1L3, DNMT3A, DOCK10, DOCK3, DOCK9, DPM2, DPP4, DPP8, DPY19L1, DPYSL2, DRD3, DTHD1, DUSP1, DUSP16, DUSP2, DUSP29, DUSP4, DUSP6, DYNLT1, DYRK2, E2F8, EBF4, ECRG4, EDARADD, EDEM3, EEIG1, EFHC1, EGLN2, EGR2, EHD1, EIF1B, EIF3G, EIF4E3, ELAPOR1, ELAPOR2, ELK3, EMB, EMILIN2, EML4, ENPP5, ENPP6, ENPP7, EOMES, EPAS1, EPB41L5, EPC1, EPC2, EPG5, EPHA2, EPHA4, EPHX2, EPS15, ERAP1, ERC1, ERCC6L2, ERMN, ERN1, ERVFRD-1, ESYT2, ETS1, EVA1C, EVL, EXOC2, EXOC6, F2R, FAABTP, FAM107B, FAM117A, FAM117B, FAM133B, FAM161A, FAM167A, FAM178B, FAM184A, FAM3C, FAM53B, FAM76B, FAM78A, FAM81A, FAM8A1, FANCA, FASLG, FASN, FBLN7, FBP1, FBXL14, FBXO21, FBXO32, FBXO34, FBXO41, FBXW11, FCGR3A, FCHSD2, FCRL3, FDFT1, FGD2, FGF9, FGFBP2, FGFR1OP2, FHIP1B, FILIP1, FKBP11, FKBP5, FLNB, FLT1, FLT4, FNBP1, FNDC3B, FNIP2, FOCAD, FOS, FOXE1, FOXJ1, FOXN3, FOXO1, FOXO3, FOXP1, FRMD4B, FRMD5, FRMD6, FUCA1, FURIN, FYB1, FYCO1, FYN, G3BP2, GABARAPL1, GAD1, GALC, GALM, GALNT11, GALNT17, GALNT9, GANAB, GARIN3, GARRE1, GAS2, GATA3, GATA6, GBP5, GCNT4, GET1, GFI1, GFPT2, GGA2, GGTLC1, GIMAP2, GIMAP7, GIMAP8, GINS4, GJA10, GLB1L2, GLCCI1, GLMN, GLRA1, GM2A, GMEB2, GMPR, GNA12, GNA13, GNG4, GNGT2, GOLGA4, GOLGB1, GOPC, GPATCH8, GPCPD1, GPD1L, GPI, GPR132, GPR155, GPR15LG, GPR171, GPR183, GPR25, GPR68, GPR88, GPRIN3, GPX2, GRAMD2B, GRAMD4, GRAP2, GRB7, GRHPR, GRID1, GRIK2, GRIP1, GRK5, GRM5, GRPEL2, GSG1L, GSPT1, GTF2H1, GTPBP8, GTSF1L, GYG1, GZMA, GZMB, GZMH, GZMK, GZMM, H2BC26, HADH, HAVCR1, HAX1, HBS1L, HDAC4, HDAC9, HDDC2, HECA, HECTD1, HELB, HELZ, HEMK2, HENMT1, HERC6, HERPUD1, HERPUD2, HES1, HEXB, HFE, HHIPL2, HIF1A, HINT1, HIP1, HIVEP1, HIVEP2, HIVEP3, HKDC1, HLA-F, HMBOX1, HNRNPL, HOOK1, HOXC4, HPCAL4, HSF2, HSPA4, HSPA8, HTR6, ICA1, ICAM2, ICOS, ID3, IDH2, IDI1, IFI16, IFI6, IFIT1B, IFIT3, IFNG, IFNGR1, IFNGR2, IFNLR1, IFT172, IFT38, IGSF6, IGSF9B, IKZF1, IKZF3, IL10, IL10RA, IL12RB1, IL12RB2, IL15RA, IL17C, IL18R1, IL19, IL21R, IL23A, IL24, IL2RA, IL2RB, IL36A, IL36G, IL37, IL7R, IMPG2, INAVA, INKA2, INPP4A, INPP4B, INSIG2, INSM1, INSRR, IPCEF1, IQGAP1, IQGAP2, IQSEC1, IRAK2, IRF1, IRF4, IRS1, IRS2, ISCU, ISG20, ISYNA1, ITGA4, ITGA6, ITGAL, ITGB1, ITGBL1, ITK, ITM2B, ITPKB, ITPRIP, ITPRIPL1, IVNS1ABP, JAK1, JAKMIP1, JAML, JARID2, JAZF1, JMJD1C, JMJD4, JSRP1, KANK1, KCMF1, KCNA2, KCNA3, KCNH2, KCNIP1, KCNJ1, KCNN3, KCNQ1, KCNQ4, KCTD18, KCTD2, KDF1, KDM2B, KDM8, KDSR, KIAA0040, KIAA0319L, KIAA0513, KIAA1549, KIAA1671, KIAA2013, KIF13A, KIF14, KIF21A, KIF2A, KIF3A, KIF5C, KLC2, KLF12, KLF13, KLF2, KLF3, KLF6, KLF7, KLF9, KLHDC4, KLHL32, KLRC1, KLRD1, KLRG1, KLRK1, KRT1, KRT2, KRT33A, KRT71, KRT74, KRTAP10-8, KRTAP12-3, KRTAP19-8, KSR1, L3MBTL3, LACTB2, LAMA2, LAMA3, LAPTM5, LAT, LBH, LCK, LCLAT1, LCOR, LCP2, LDHB, LDLRAP1, LEF1, LEFTY1, LEPROTL1, LGALS8, LGMN, LGR6, LINS1, LIPA, LIPM, LITAF, LMF1, LMO7, LMOD3, LMX1B, LPAR3, LPAR5, LPCAT1, LPIN1, LPIN2, LPP, LRCH1, LRFN3, LRP10, LRRC37A, LRRC8D, LRRN3, LSM1, LSR, LTA, LTBP4, LY9, LYPD3, LYRM1, LYST, LYZ, LZTS1, M6PR, MAD1L1, MAEA, MAF, MAFA, MAFB, MAFF, MAL, MAN1A1, MAN1A2, MAN1B1, MAN1C1, MAP3K20, MAP3K5, MAP3K9, MAP4K1, MAP4K4, MAP9, MAPK13, MAPK6, MAPRE2, MATK, MB, MBP, MCF2L2, MCFD2, MCHR1, MCOLN3, MCPH1, MDFIC, MEAK7, MED15, MEIOB, METTL22, MFAP5, MFGE8, MFSD11, MFSD2A, MGAT4A, MGAT5, MICOS10, MKI67, MKRN1, MLLT10, MLLT3, MORC3, MORN3, MPI, MRPL1, MRPL10, MRPS12, MRPS25, MTCL1, MTERF2, MTERF4, MTF2, MTFP1, MTHFD1L, MTMR2, MTSS1, MTURN, MTX3, MVP, MXI1, MYB, MYBL1, MYH9, MYL4, MYO1A, MYO1B, MYT1L, N4BP1, N4BP3, NAA50, NAB1, NABP1, NAIF1, NANOS2, NAP1L4, NAPB, NAT10, NBAS, NCALD, NCAPH, NCK2, NDFIP1, NDNF, NDRG1, NDUFB9, NDUFV2, NECAP1, NECTIN3, NEDD4, NEDD9, NEK2, NEK7, NELFCD, NELL2, NEURL1B, NFATC1, NFATC2, NFATC3, NFIA, NFKB1, NFKBIA, NIBAN1, NINJ2, NIPA1, NIPSNAP1, NLN, NLRC5, NME9, NOG, NOS2, NOSIP, NOTCH3, NPC1, NPIPB11, NR1H3, NR5A2, NRN1, NRROS, NSD3, NSG1, NSMAF, NT5C3A, NTPCR, NUP210, NUP50, NXPE3, NXPH4, OAZ2, OCM, ODF2L, OLFM2, OLIG2, OLIG3, ONECUT1, OPTN, OR2V2, OR4K15, ORMDL3, OSBPL3, OSTF1, OSTM1, OTOGL, OTUD7B, OTULIN, OTULINL, OXNAD1, P2RY2, P4HTM, PABPC1, PAG1, PALLD, PAM, PANK3, PAQR8, PARD3B, PARP1, PARP11, PARP8, PARVA, PATJ, PATL2, PBX4, PBXIP1, PCDH1, PCED1B, PCGF5, PCM1, PCNX1, PCSK5, PCSK7, PCYT1A, PDAP1, PDCL3, PDE4B, PDE4D, PDGFB, PDK1, PDLIM3, PDSS1, PDYN, PECR, PELO, PEX13, PEX14, PFKM, PFN2, PGGHG, PHF19, PHOSPHO1, PIK3AP1, PIK3C2B, PIK3CB, PIK3IP1, PIK3R1, PIK3R5, PIM1, PIP4K2A, PIP5KL1, PITPNC1, PITRM1, PIWIL4, PKDCC, PKIA, PLAAT4, PLB1, PLCB1, PLCG2, PLCL1, PLCL2, PLCXD2, PLEKHA4, PLEKHF1, PLEKHG1, PLEKHG7, PLLP, PLN, PLPP6, PLPP7, PLXNA1, PLXNA4, PLXNC1, PNMT, POFUT2, POFUT4, POLR1A, POMGNT2, POMT1, POTEC, POU2AF1, PPARD, PPP1R16B, PPP1R2, PPP2R2B, PPP2R5C, PPP3CC, PPP3R2, PPP4R2, PRDM1, PRDM14, PRDM2, PRDM8, PREP, PREX1, PRF1, PRKAG2, PRKAR1A, PRKCB, PRKCD, PRKCH, PRKCI, PRKCQ, PRMT2, PRMT7, PRPF18, PRR5, PRR5L, PRRC2B, PRSS16, PSAT1, PSD4, PSMA1, PSMA6, PSTPIP1, PTAFR, PTCH1, PTEN, PTGDR, PTGER1, PTGER2, PTGER4, PTGR3, PTK2B, PTPN1, PTPN7, PTPRA, PTPRC, PTPRCAP, PTPRE, PTPRJ, PTTG2, PVRIG, PWP2, PXN, PXYLP1, PYGL, PYHIN1, PYM1, PYROXD1, QPCT, QPRT, QTMAN, RAB10, RAB11A, RAB11FIP4, RAB19, RAB20, RAB3GAP1, RAB43, RAB4A, RAB8B, RABAC1, RABEPK, RABGAP1L, RABGGTA, RABL3, RAC2, RAD51B, RALGAPA2, RALGPS1, RAN, RANBP9, RAP1A, RAP1B, RAPGEF1, RAPGEF6, RASA2, RASA3, RASAL1, RASGRF2, RASGRP1, RASSF5, RB1CC1, RBL2, RBM38, RBMS1, RCAN3, RCBTB2, RCSD1, REDIC1, RELT, REM2, RESF1, RFX8, RGMA, RGS1, RGS10, RGS3, RGS9, RHBDD2, RHOH, RIC1, RIC8B, RIF1, RIN3, RIOX2, RIPK2, RIPOR2, RLN1, RLN2, RMDN1, RMP64, RNF126, RNF144A, RNF152, RNF157, RNF213, RNF38, ROGDI, RORA, RPA1, RPL12, RPL26, RPS6KA2, RPS6KA5, RRAS2, RRM1, RSU1, RTF2, RTKN2, RTN4, RUNX1, RUNX3, S100B, S100P, S100PBP, S1PR1, S1PR5, SACK1D, SACK1F, SACM1L, SAE1, SAMD3, SAMD4A, SAMHD1, SAR1A, SARM1, SATB1, SAV1, SCARF2, SCIMP, SCML4, SCN3B, SCRG1, SCUBE1, SDK1, SDR42E1, SEC31B, SEH1L, SEL1L3, SELENON, SELL, SEMA4C, SEMA4D, SEPHS1, SERGEF, SESN1, SESN2, SETBP1, SFMBT2, SFRP2, SFXN1, SGCD, SGK1, SGMS1, SGTB, SH3BP5, SH3YL1, SHISA2, SHMT2, SIDT1, SIK3, SIPA1, SIRAL2, SIT1, SKAP1, SLA, SLA2, SLAMF1, SLAMF6, SLAMF7, SLC12A2, SLC15A4, SLC16A10, SLC16A11, SLC16A6, SLC18B1, SLC19A1, SLC1A2, SLC22A23, SLC23A2, SLC24A2, SLC25A24, SLC25A26, SLC25A38, SLC29A2, SLC2A13, SLC30A1, SLC30A4, SLC30A7, SLC35B1, SLC35D4, SLC35G3, SLC36A1, SLC37A3, SLC38A1, SLC39A10, SLC3A1, SLC44A2, SLC4A4, SLC4A5, SLC52A1, SLC5A5, SLC6A6, SLC71A1, SLC9A8, SLC9B2, SLFN11, SLFN13, SLFN14, SLFN5, SLMAP, SMAD3, SMAD7, SMAGP, SMAP2, SMARCA2, SMARCA4, SMARCE1, SMNDC1, SMPD3, SMYD3, SNAI2, SNAPC4, SNED1, SNTB2, SNX25, SNX9, SOAT1, SOCS1, SOCS3, SORL1, SOST, SP100, SP140, SP140L, SP4, SPATA13, SPATA6L, SPATS2L, SPICE1, SPMIP7, SPOCK2, SPON1, SPP2, SPPL2A, SPRY2, SPTBN1, SPTSSB, SRPK2, SRRD, SRRM3, SRSF7, SSBP3, SSH2, SSTR1, ST14, ST3GAL1, ST3GAL5, ST6GAL1, ST6GALNAC3, ST7L, ST8SIA1, ST8SIA4, STAC2, STARD3NL, STAT1, STAT4, STH, STIM2, STK17A, STK17B, STK24, STK38, STK39, STK4, STT3B, STX18, SUB1, SUMO4, SUSD1, SUSD4, SYDE2, SYNDIG1L, SYNE1, SYNE2, SYTL2, TACR2, TAF1B, TAF4B, TAF6, TAFA1, TAGAP, TAS2R14, TAS2R50, TASOR, TATDN2, TBC1D14, TBC1D7, TBL1XR1, TC2N, TCF20, TCF7, TCF7L2, TCP11L2, TDRD12, TECPR1, TENT4A, TENT4B, TENT5C, TET2, TFEB, TFR2, TGFBR1, TGFBR2, TGFBR3, TGIF1, THBS1, THEM4, THEMIS, TIAM1, TIGIT, TLE3, TLE4, TLR5, TM9SF4, TMC6, TMCC2, TMEM109, TMEM116, TMEM123, TMEM131L, TMEM14B, TMEM161B, TMEM163, TMEM178B, TMEM209, TMEM235, TMEM242, TMEM243, TMEM244, TMEM245, TMEM43, TMEM45B, TMPPE, TMPRSS4, TMPRSS6, TMSB10, TMUB1, TNFAIP2, TNFAIP8, TNFRSF10A, TNFRSF25, TNFRSF9, TNFSF10, TNFSF12-TNFSF13, TNFSF14, TNFSF18, TNIK, TNIP3, TNK1, TNRC6B, TNS4, TOGARAM2, TOR1AIP2, TOX, TOX2, TP53INP1, TPD52, TPK1, TPP1, TRABD2A, TRAF1, TRAK2, TRANK1, TRARG1, TRAT1, TREH, TRERF1, TRIB1, TRIB2, TRIM2, TRIP12, TRMO, TSHZ2, TSPAN14, TSPAN17, TSPAN5, TTC13, TTC23L, TTC39B, TTC39C, TULP4, TXK, TXLNB, TXN2, TXNDC2, UBAC2, UBALD2, UBE2D2, UBE2D3, UBE4A, UBTF, UBXN2B, UCP1, UCP2, UCP3, UEVLD, UFL1, UGCG, ULK3, UNC45B, UQCR10, USP10, USP25, USP28, USP7, USPL1, UTRN, UVSSA, VANGL2, VAV3, VDAC2, VGLL4, VIPR1, VIPR2, VIT, VOPP1, VPS13C, VPS37B, VPS45, VRK2, VSIR, VWA8, VXN, WDFY1, WDR41, WDR64, WDR89, WIPF1, WIPI1, WNT10A, WNT4, WNT7A, XBP1, XCL2, XCR1, XIRP1, XKR6, XKR8, XPO4, XPO6, XYLT1, YES1, YPEL1, ZAP70, ZBED2, ZBED4, ZBP1, ZBTB10, ZBTB16, ZBTB18, ZBTB2, ZBTB20, ZBTB38, ZBTB47, ZC3H12D, ZC3HAV1, ZEB1, ZFP36L1, ZFP36L2, ZFP90, ZHX2, ZNF250, ZNF276, ZNF287, ZNF337, ZNF365, ZNF44, ZNF483, ZNF506, ZNF541, ZNF589, ZNF592, ZNF594, ZNF641, ZNF678, ZNF692, ZNF764, ZNF775, ZNF784, ZNF80, ZNF821, ZNF831, ZSWIM5, ZXDC
